Paper: PMC7029561
Source: Rummagene, which extracts columns of genes from supplementary tables. Genes are given as human symbols even where the study used another organism, and not in the table's order.

Column: 13287_2020_1588_MOESM4_ESM.csv--Genename
Caption: 3: Figure S2C, the method of AP staining is reference for our publication data [1**4**]  : Table S2. Detail of genes expression of clustering Nanog, pEPS and embryos
Genes (595): DPPA5, ACTG1, SNX24, RPS28, DEFB123, ZC4H2, APOOL, ABCG2, C1orf115, KCNIP4, DPYS, RPL36A-HNRNPH2, LRP2, LIN28A, RAB27A, RGN, PRMT6, ISYNA1, ARID5A, RPS27, CIB2, CXCR4, TNNT1, CA2, FYB1, SLCO4C1, FAM221A, PTGS2, RAB3IL1, FBLN7, ACTN1, SLC31A1, LIX1, CTSL, PARVB, SERPINB5, MFAP5, LMO1, MSX2, SLC12A7, BATF3, UBE2D4, RFNG, ZC2HC1A, LAPTM4B, FAAH, EPB41L2, DAB2, TLR3, STUM, EHF, DNAJA4, CEP85L, PBDC1, ASPG, TRIM21, EGFLAM, PLPBP, RPS21, CLDN23, C19orf25, GJB4, CHL1, EEFSEC, JUP, TACSTD2, CTSD, SDS, RPRML, CCDC71, RTL6, ZNF396, SLC25A43, C1orf56, LCLAT1, SLC29A1, CMKLR2, KRT18, PRR7, ASRGL1, ATF1, TAC1, RNASE1, SELENOI, FCGRT, RPS12, ENC1, LMF1, PTGR1, SLC28A3, LIMS2, COX7A2, FOXH1, NDUFS6, TSTD1, SMPD3, IL17B, PLTP, LITAF, ARRDC3, ACOT9, ERFL, PCLAF, CLCN5, PLIN3, SPART, CCN2, NANOG, C1orf21, ODC1, DENND2D, ANKS4B, ATP13A2, RPRM, TCL1B, FYB2, CISD3, OCLN, MDK, AMN1, RPL11, NEFL, EEF1AKMT3, DLC1, SLC19A3, CTTNBP2NL, NT5DC1, SMC1B, DDIT4L, KAZN, AVEN, CDC42EP1, BORCS5, HMOX1, NPC2, BEX4, MID1IP1, TSPYL1, PDLIM1, NFKBIA, RHBDD3, FADS3, ARL14EPL, RCSD1, KPNA7, CRAT, HES6, CSRP1, LRRC8A, SLC7A9, SLC1A3, UBE2E2, CCNL2, HBQ1, CYP2R1, DECR2, ECM2, GCNT3, SNX7, MT-ND4L, ELOB, COX7B, ZNF512B, RPL23, CLDN1, RPS15A, SPIC, ZDHHC18, GAPDH, EAF2, MPC1L, XKR8, MBNL3, GADD45B, PRKCB, TOR2A, CLDN4, IGFBP2, ACADSB, RHOV, MRPL57, FDFT1, TKTL1, GPRC5A, RORB, CERS4, IL6, EFHC2, NDUFV2, KLHL15, ZNF79, GJB5, UBALD2, CHAC1, TET1, GPR39, EPHX1, MARCKS, DENND2C, GM2A, TMA7, TRMT9B, PDK3, ADM, HSPB1, WDR73, RNF187, ETNPPL, H2BC5, TFPI2, MCAT, LGALS2, ARAF, WLS, RPL38, SLC49A3, SLC25A48, TNFRSF12A, PRRG2, PKP2, HNF1B, TDRP, NR5A2, CSTB, EIF1AY, NME2, RPL19, TDRKH, MAP1LC3A, SAG, PLAC8L1, RPL26, HEBP1, MCOLN2, SUOX, HSPB8, PLGRKT, BEST2, RALB, SFT2D3, SPAG16, GNGT1, PORCN, NOSTRIN, KITLG, ATL2, LIMK2, ALDH18A1, GPR19, DCAKD, EDDM3B, B2M, SLC43A3, TMEM258, ARL4C, ELF3, CIMAP1D, XPNPEP2, HEXB, MLLT11, PNCK, EFHD1, HPCAL4, CLN8, COX17, KRT8, SGK1, NCMAP, PLET1, SLC7A11, GNB5, B3GAT3, SLCO2A1, ART3, OTX2, RGS19, LGALS4, TUFT1, SPRED2, SCIN, GDPD2, IL6R, PXT1, TMEM35B, SHLD2, ALAD, MAGEB3, CLDN8, TGIF1, SRM, SIRT6, SLC25A6, FEZ1, ARG2, PARM1, ASB11, COBLL1, CDC42EP2, TIMD4, CEP68, ZSCAN26, GSC, PCGF3, UPP1, FOLR1, CTBS, ZNF511, AVIL, TDG, B3GNT2, ACAA1, PMAIP1, PPM1F, GNMT, NUPR1, NAAA, SLIRP, PLLP, MOG, NPFF, HPGDS, KIT, ACTB, RPS15, B3GNT3, SCPEP1, MINDY1, TST, MT-ATP8, RAB3D, MAP2K3, GINM1, SLC39A4, STX3, SSX2IP, IMMP2L, AMOTL2, ARPC1B, SLC17A7, CPT1A, PGM2, FAM117B, ITPK1, WDR25, MYC, SLC16A6, MAFF, SDCBP2, FOXR1, PADI2, RARRES2, SUMO3, STXBP5L, CCK, AUNIP, HPCA, FOXI3, GABRR2, EID2, MXD3, GRAMD2B, AIF1L, ATG9B, STC2, NDUFA2, AMT, IKBKG, FABP5, BAD, CKB, DSG2, PHLDA1, GYG2, CCL22, AMN, MTHFD1L, TMEM61, STARD4, ESRP2, SLC46A3, CHCHD6, TRIB3, PMM1, ID3, PYCR3, VNN1, FAM111A, FAABTP, TEPSIN, SLC6A8, GPX1, ZNF436, SPRY4, REEP5, MYL3, RPL34, C1orf122, ATP5PO, F11R, PROS1, NEUROG1, RAB11FIP4, RHOD, MAPK13, KLHL13, CERKL, AQP3, KLF4, ME2, FAM13A, FKBP7, CST6, NLRP9, ADCY4, TPGS2, SCRN2, PAX6, CYP4B1, GCNT2, LRRFIP1, MEP1B, CALML4, CITED1, CRIPTO, IL13RA1, RPP25, DBN1, SERPING1, LEFTY2, ANXA7, IPO4, SGIP1, PDGFC, MREG, STX5, ITGA4, MFGE8, SUSD3, CRABP2, ST3GAL5, EGLN3, ELK4, APOA2, TSPAN15, LYN, ATF3, PLP2, RAB25, RASSF9, PHEX, FRAT2, PPARA, SUV39H2, GATA3, TENT5B, FOS, IFT27, NDUFA1, MGMT, CYP26A1, RUNX1, SMAD6, SELENOM, CDX2, PERP, TIGD3, WWTR1, AP5S1, POLI, ATP5MC1, PNLDC1, ERAL1, DAPP1, STXBP4, SLC25A11, ATP5IF1, HSD17B8, SLC41A1, METTL23, ANXA4, RGS9BP, AGPAT1, ATP5ME, CDKN1A, FST, SLC7A4, PHF23, TPK1, CTH, CALML5, PLA2G4A, MTUS2, RFESD, FUOM, STARD3NL, TSPAN1, TEX35, ECHDC1, RBFOX2, CSPG5, BNIP3, PSAT1, MT-ND1, SLC3A2, AK4, SLC34A2, PSMB9, PEX5L, KLF17, ALPL, BIN2, STAT3, SATB1, PC, RPS17, LGALS3, TMED1, ANXA1, CBX4, UPK1A, ARL13B, RND3, CPM, FRMD3, RNF19B, ABI3BP, SYNGR1, GADD45A, FBXO15, TMEM125, SPX, ATP5MK, FAM162B, SNAI1, TJP3, DSC2, ANKRD29, PGCKA1, MFSD2A, FKBP6, BECN2, SAC3D1, GPAT3, RPL31, GRTP1, ATP6V1C2, SH3TC1, RSPO2, SCARB2, PTGES, BCL2L14, GDF15, RENBP, GATA2, ZNF565, ANXA6, C3orf49, DDRGK1, AMD1, PAGE2B, CAPN1, RPL18, TMEM123, MSN, ZNF664, OSGIN1, CYP4F22, UQCC6, CRYZ, RUNDC3B, DDIT4, ROMO1, SH3BP2, CIDEB, SUCLG1, PDGFA, KLF6, GAB1, SHISA5, STAT2, RPS13, KCNS3, LRPAP1, FAM131C, FUT9, GPX6, CCDC85B, HACL2, NELL2, PIM1, ACSL3, MOSPD1, NAA11, PYCR1, MARCKSL1

Column: 13287_2020_1588_MOESM6_ESM.csv--Genename_x
Caption: plot in Additional file 5: Figure S3A (further detail is provided in Additional file **6**)  : Table S3. Differentially expressed genes (DEGs) identified using RNA-Seq data obtained from NANOG tdTomato knock-in positive PC-iPS cells vs. WT PC-iPS cells. (log2[fold-change ≥1]; adjusted p-value ≤0.05)
Genes (962): ZBTB21, GADD45A, CACNA2D3, MAL2, JRK, ACE2, HERC6, CLVS1, FOXD1, ITPR3, SLC45A2, UPK1B, CEBPB, KLF6, HAPLN3, SLC1A6, TRUB1, ARHGAP6, TACR1, OTC, ENPP5, TUBB4A, ZNF461, PLCB1, MAB21L2, AMOTL2, TTC9B, PAPLN, STMN4, E4F1, SNAP25, CARD6, TMEM160, ST18, ZFP92, WNT16, FGF4, DSC1, GPR83, DACT3, FAM167A, MFNG, TMEM176A, ISLR2, FAM43A, TWIST2, TMPRSS5, NAPSA, WNT2, EGR4, BMP2, GABRR2, S1PR2, COL26A1, LRRC36, GSTO2, CCN2, DYSF, PELI1, TGFB1I1, PPP1R14A, MBP, CMYA5, MRPL49, FAM163B, JAK3, GLIPR2, NDNF, AMER3, TVP23A, RGS4, ALDH1A3, INAFM2, SYNDIG1, GPR137C, CYP7B1, NR3C2, HOXC6, ITGA7, FAM110D, PPP2R2C, WNT7B, ZNF599, BMF, FGD6, LPL, ZC3H12C, KLHDC7A, GDF10, CTSC, GJA1, GABRG2, RSPO2, FAH, GRIP2, ZYX, SLC16A2, ENHO, ADGRG1, QPRT, FBLN2, SCAND1, IL4R, GPR26, SHH, VWA3B, GRIK2, PTPMT1, RBP4, CLMN, CSRNP1, GLT8D2, KLF5, PLCH2, SMIM5, TSPAN12, KCNQ2, FAM227B, KIF12, IGSF3, ASPN, RYR3, LIPG, PHLDA2, ADCY2, PMP22, H1-3, SLC27A3, DSCAML1, GFOD1, ZBED8L, PDGFB, TGFA, TREML2, DBH, SCARF2, P3H2, MEX3A, TAGLN, FIGNL2, RAB9B, ZCCHC3, ADAMTS14, RAB38, VCL, TIPE3, PNOC, WNT11, ZNF8, ANGPT2, DNAI3, HERC5, ADAMTS12, SOX11, GAS2L1, MEOX1, MATN2, UBE2QL1, COL1A2, MINAR1, TIMD4, PKP2, LEMD1, ZFP36L2, APOA1, PCDHGC5, IRX6, RUNX2, ZBTB7B, C1orf115, WNT3, FGFRL1, PDGFA, SACK1B, PLEKHF1, PRRX2, HOXD9, SOX9, MYL9, ISM1, LIMA1, TTYH1, NOS1, CTHRC1, ATF3, RDH10, ACTG1, PRSS35, ABCG1, BMP7, SIAH2, RHOD, FZD5, NLRC5, PIM3, ITPRIP, DAB1, MYO1C, SEMA3F, SLC25A4, STX5, KLF10, POLR1C, NUAK2, MTERF1, LOXL2, EPHB1, TSPAN4, ARHGEF37, EBF1, FJX1, KCNJ2, FOXI3, PABPC5, PERP, KDM3A, FUT4, SYT17, LNP1, PTGS1, MTUS1, LOXL1, VMAC, TTC29, PARP14, ACD, SFRP4, TFAP2C, DDN, OMG, GRM3, IFI44, CNTN2, NEDD9, PPP1R15A, KRT14, NEBL, PHLDA3, DPYSL4, ABCA5, CHRD, THPO, IRF2, MEST, PSMB9, VAT1L, HS3ST3A1, ATG4D, DNAJA4, CLVS2, CCN4, RARG, ASPSCR1, TMEM132B, TYRP1, CHAC1, TPM1, SMARCD3, CACNG5, GSTO1, TRAM1L1, ATOH8, KIAA0408, HTR3A, TTLL6, NR0B1, PLXNA4, ULBP1, ALX3, ACSBG1, PMEL, RBFOX3, PRSS16, GAP43, SH3D19, FRS3, CCDC38, TEAD4, GLIS3, ALPL, PRDM1, NRXN1, ZSCAN16, MPPED2, P2RX7, HIC1, LDHD, KCNMB4, MAP3K14, NR1D1, NTM, HEYL, LMO3, LMTK3, SPON1, WDR44, SLC8A3, SGPP2, NDN, TMC8, SAMD5, WNT10B, CH25H, ADGRV1, C3, FPGT, ABCC12, KCNK5, CNST, HOXC10, ZNF185, ABCA9, SERTAD3, SPATA2L, LCP1, PTGS2, DMWD, DSP, TRIM71, PAH, EYA4, EPHA2, ARC, LAMA5, DNAI7, OSGIN1, SLC68A1, EFHD1, CSRP1, GARIN1A, HRH2, INA, CEBPE, C12orf75, SERINC5, XG, WDR31, MED9, ZC3H12A, VWA5B1, TBC1D30, SPARCL1, ANKRD37, COL11A2, DLX5, MXI1, CELF5, FOSB, DCX, CDC42EP3, METRNL, ZNF787, KCNF1, PNMA2, CLDN4, MACIR, IFITM3, TCEAL1, PIRT, CORO2B, SHROOM1, POU3F2, TUBB6, HOXC4, ANKRD34B, IRS4, FOSL2, ADORA2A, GNAS, FOXC2, MOGAT1, ABI3BP, VEGFA, TENM1, PDLIM7, OSR2, BHLHE40, FILIP1L, P3H1, LAMP5, SPSB1, CLDN11, DEDD2, ANGPTL4, ELAVL2, PLGRKT, STMN3, FOXJ1, ARHGAP27, PPEF1, SORCS1, MIP, RFTN2, NPTX2, PRRT2, COL12A1, DYNC1I1, OPTN, BEST4, LRRC10B, DIRAS1, HES1, KRT8, RCVRN, FGF19, PFN1, F2RL1, SMPDL3A, ACTC1, CCN1, DTX1, NR4A1, SIX5, CNN2, C1R, SCN3B, RAD9B, SLC6A17, ENO2, TIMP3, ATP2B4, RIPK4, RIPPLY1, HAVCR2, GIPC3, NKX2-5, ATP6V1C2, TMEM74B, MNT, SLC52A3, RNASEL, C8orf74, LOXL4, PDGFD, NT5DC2, RS1, A4GALT, TSR3, EGLN3, TFAP2A, INSM1, SLC6A1, HEY2, PTPRE, NPL, PRKAR2B, MATN3, SPON2, CCND1, PTCHD3, CCDC3, TNFRSF12A, SBSN, ADGRB1, RELB, TNIP3, DHRS13, ADGRL2, MYRFL, NAB2, SOCS1, ADAMTS19, EBF3, BAIAP2L1, SH2D5, TMEM169, SLC5A1, PDLIM3, VAX2, F3, PARP9, LIFR, LRRTM4, LRIT1, MIDEAS, BICDL1, SACK1G, GPRC5A, RIN1, FLNA, GADD45B, GRIK5, SPRY3, SOX7, A2M, IRS2, GRIN2A, C1QTNF1, LY6E, CMKLR2, NHERF1, ERF, PCDHGA3, CD99, DIPK2A, RBMS3, FZD8, RNLS, CCDC80, HEY1, TGFBI, KLF2, KCNMA1, RFX2, TXNIP, SRXN1, FANCF, CYP19A1, RGS2, STK32C, SP5, B2M, ARHGAP24, VRTN, HCK, AJUBA, NIM1K, GPC3, IRF2BPL, ASIC4, PPBP, ZNF567, SELENBP1, TINAGL1, BCAM, SEMA3C, DRP2, CAVIN1, MYT1, CYP26C1, COL3A1, WFIKKN1, RXFP1, ZFAND2A, BOK, ACCSL, TMEM132C, RHOU, CIB1, SAMD13, PAX2, B3GNT7, FADS3, MAFK, THBD, CRYBG3, EHD2, GDF7, PGCKA1, CDKL5, CA11, CPLX2, MYBPC2, KANK1, MYH14, ECEL1, TMEM74, DCN, PARP4, ARL4C, MAP7, SALL1, LGI2, PDE1C, CBX4, DOCK4, SHANK2, NPNT, DUSP22, STAC2, REPS2, COL2A1, ERRFI1, FSCN1, EEF1A2, DNM1, SYBU, TCF21, ESRRB, SLC2A10, C8orf34, NDP, TCIM, NBDY, VIL1, VSNL1, VGF, RGS16, LYPD1, TNC, ABCC3, ASCL1, NPAS4, TFAP2D, CNNM1, OLIG3, PRTG, CCDC71L, FBXO24, NKD1, SSPN, GPR3, LAMB1, MCC, CAMK4, MECOM, ADAMTS1, PPP1R17, TGIF1, ARRDC2, GABRB3, ZSWIM4, EN1, WNT6, SRF, HSD17B6, SPRY4, SLC13A4, LGR4, TOX, RBMS1, FAM78B, PKDCC, ITGBL1, HOXB9, LIN28A, KRT18, MPZL2, DAPK3, NPR3, HDC, SLC43A3, LGI1, PAX6, DOCK10, STARD4, GRIA3, PRRX1, BTN2A2, PRR7, IFI44L, IGFBP3, PLAUR, NKX1-2, PDLIM1, MB21D2, EVA1B, NMU, ABCA7, SEMA3D, LMOD1, FLRT3, KITLG, NCAM2, ETS1, COCH, MYT1L, LEPR, C8orf48, PRSS22, VSX1, ITGA9, CYYR1, SLC35F3, SYNJ1, MAF, DUSP5, PCSK1, CLCN5, WNT3A, ST6GAL2, CDKN1A, PNCK, MAFF, PHLDA1, IQCB1, PALMD, PGAP4, SMPD2, TPM2, BCL6, PALLD, XK, CLDN8, SNAI1, SPTBN2, TMEM269, LATS2, ZNF546, ANGPTL2, MARVELD1, BEX5, MAOA, RSPO1, RSPH6A, PXDC1, WFDC1, OLFML2A, MRPL57, BLVRB, MYH7, PDGFRB, NR4A3, PRKCG, PCDHA11, KCND3, CIB4, SH3GL1, VASN, TMPRSS9, ALCAM, SLIT3, NMRK2, CRISPLD2, EGR3, RWDD2A, DCUN1D3, NSG2, MIMS2, FBLIM1, CHST7, FHL3, HES4, SLIT2, SLC8A1, RASSF10, CATSPER1, MARCKSL1, DUSP4, TMEM184A, GLMP, ARRDC4, ELFN2, HNF4G, POPDC1, PPP4C, MIDN, KRT28, PLAU, MOB2, VXN, GPR19, ACTN1, EDN3, CRB1, IL4I1, PDZD2, PURB, PIEZO1, FGF14, ADAM33, IFI30, S1PR3, C1QTNF2, TLNRD1, NR2E1, ZSCAN10, GNB3, CASZ1, SLC30A4, CELF4, CP, CDH8, RAB7B, C21orf91, MTCL1, MYH9, GPR85, IGFBP5, THRB, RHBDL3, AKAP6, CACNA1H, ADGRG2, SOST, KANK4, TDRKH, DUSP8, NEK10, CD248, MERTK, COLEC12, TMEM158, SMAD9, ELK3, CHST1, ARID3C, LHX5, DCAF16, RIN3, BAIAP2, INHBA, MYB, RBM47, ADAMTSL2, PXDN, KCNJ10, P2RX3, SLCO2A1, PRDM8, FBXO46, KIFC2, ID3, FHL2, NCAN, SGMS2, GAS1, TNFRSF19, GATA2, LIPH, CBLN1, TAFA5, VWA5A, PDE2A, WTIP, ITGA11, DIPK1C, NOG, WNT1, ATP2B2, EDNRA, GLDN, IER5L, MGAM, IFIH1, WDR47, PPP1R1A, KCNC3, GPR75, PIM1, SYT13, ZNF383, IER3, FMOD, NID1, GATA6, FAM43B, CDH3, LRRK1, UPP1, NT5M, EFNB2, ARX, EDARADD, KCNG3, ATP1B2, BCL7B, FST, PRR5, KLHL21, CPNE5, FAM78A, TENT5B, NUP210, PTPN14, GCNT1, ITGA4, SERTAD1, RGS10, CLIC6, TLR6, GZMK, CHRDL1, ABCC9, TLR1, NEGR1, FAM110A, MFAP3L, CALML4, CHST8, GUCY1A2, RRAD, RUNDC1, PADI2, ZDBF2, CRABP2, SEC16B, LFNG, EPHA7, TUFT1, ENC1, GEM, ACTA1, JCHAIN, CFAP221, IL6R, SBK2, GVQW3, ACTA2, COL18A1, TWIST1, MYO1D, TNFRSF11A, GNG2, LGR5, MSX2, HOATZ, TMEM176B, GRIA2, SESN3, APOLD1, NEUROD1, IGSF21, FURIN, BAG2, OSMR, GREM1, DLL1, CLIP4, BTG2, PSMB8, SOD3, EGFLAM, NOD2, KLHDC1, MYO1H, DBX1, ENOSF1, LRRC4C, INSIG1, SMPD3, CHST14, ANPEP, IER2, DES, CDH7, PFKFB3, CNN1, TMEM70, RBFOX1, PTX3, GRIA1, TLR10, PCDHGB5, POU2F3, TENT5C, TRHR, AEBP1, CDH1, PPP1R3B, AGPAT3, SLC1A3, C1S, RASSF3, ARHGAP20, RHBDF1, TMEM100, PAK3, THBS1, INPP4B, PCDH17, BDKRB2, TMEM88, PCDH1, CACNG7, DUSP6, CACNA1E, NRIP3, CFAP161, ITGB3, PITX2, BFSP1

Column: 13287_2020_1588_MOESM9_ESM.csv--Genename_x
Caption: abundant in cells treated with Activin A versus cells treated with SB431542 (Additional file **9**)  : Table S5. Differentially expressed genes (DEGs) identified using RNA-Seq data obtained from NANOG tdTomato knock-in positive PC-iPS cells treated with Activin A or SB431542. (log2[fold-change ≥1]; adjusted p-value ≤0.05)
Genes (311): CCN2, KCNF1, ELAPOR2, PXDC1, THBS4, NHLH2, GSE1, ZFHX2, PHLDB3, HIVEP3, RASSF8, PMEPA1, CCK, GADD45B, PLAUR, QSOX1, KASH5, DUOX1, KCNAB1, ENPP3, EMID1, TMEM229A, DLK1, MEOX1, EFNA1, ST18, PCDH1, KLHL35, ELF4, CLDN9, GJA9, ETV4, HEY2, PAQR5, GFRA3, BCL11A, PLAC9, IGSF3, RAI2, GATA2, CAMK4, PI15, THRB, ETS1, ASIC1, LMOD1, RFX6, NEUROG1, SLC7A11, SPSB2, CLDN8, RUNX1T1, DIRAS2, DSC1, GRIA1, FGFR4, PRSS35, RFLNA, EFCC1, GRM8, RIPPLY1, SYCE1L, RHPN1, ADAMTS18, RORA, ACHE, NR6A1, TAL1, DEFB128, CFAP69, ESM1, LRATD2, HOATZ, CYBA, SMAD7, GAP43, ITGB3, NNAT, MCHR1, PTPN18, GAD2, SLC16A4, PADI2, NXNL2, ZNF503, TRIM36, SERTAD4, LBH, TMC6, MGLL, SCRT1, FOXC1, ST6GALNAC5, LCP1, PCDH17, MB21D2, PDK4, KANK4, CHAC1, NXPH4, UNC5B, WNT6, COL1A2, MXI1, AKAP12, FSTL3, GAD1, KLF10, LGALSL, SLC32A1, PDZRN3, GDPD2, KDR, PTPN14, ID2, RXRG, MTTP, TFEC, ZC3H12C, CCR4, HAPLN1, LPL, MYH7, BRINP1, FAM162B, PLA2G4A, WFDC1, PIPOX, COL3A1, SYNPR, GPR4, NTSR1, SYT1, BAMBI, KCND2, MAP7, TNFRSF11B, ARHGAP22, MAPK10, WNT2, LRRC4C, VCL, ANGPTL4, TLR3, SYNPO, EPPK1, PRDM16, ADGRD1, GPR37L1, IGFBP5, HES5, EGR1, SORCS2, SNAI1, HHEX, MAFB, LRRC10B, PDE2A, RAPGEF5, JPH4, CEBPB, KIF21B, ADGRL2, ECM1, COL4A4, DBH, MAMDC2, SEZ6, FAM43B, PNOC, SACK1B, CITED4, PRTG, CCN3, CELF4, ANO1, CFAP161, EGR2, FSTL4, CALML4, POPDC1, FOS, IFIH1, S1PR1, CDH22, LIN28A, SOX4, PKDCC, HCK, SLC13A4, BMPER, ZFPM2, AGL, RBM20, ASPHD2, FAAH, TRIB3, FST, MFNG, DSCAML1, PIM1, BMP6, RBM24, SLC16A5, PALMD, HS3ST5, MAP3K14, MCF2, LHX5, EBF2, SLIT3, PCP4L1, EDN1, IL1R1, P2RY2, INSM1, EDARADD, SLC6A17, RGS16, TMEM132E, KCND1, CPEB2, MOB3B, NPAS1, PRKAR2B, IL6R, KCNG2, ADA, GRM7, HID1, KRT2, VAT1L, FAM163B, SLCO2B1, CNR1, TMEM169, HES1, SOST, ITGA11, KIT, FJX1, CHST11, IER5, EREG, FBLN2, SEMA6D, AJAP1, FRRS1, LDLRAD4, SLC35F3, SOCS1, TGFB2, SLC16A7, HTR3A, OSTF1, ICAM5, IGDCC3, DBX1, PTGS2, ARRDC4, ANGPT2, HOXB13, DEXI, EYA2, DNAI2, HAS1, OCA2, NFE2, PNPLA3, TDRD5, NKX2-6, RASSF10, MFRP, DGKB, FIGNL2, PTGES, FAM78A, HDC, HNF4G, TAL2, TYRP1, TXNIP, TLE2, NLGN1, UBA7, VGF, MESP1, BCL11B, NFIA, MMP17, GRAP2, STRIP2, SGPP2, ISLR, INPP5D, NFIB, ANKRD33B, SERINC2, LEFTY2, TMEM132B, ELFN2, ZFPM1, DRC1, FOSB, TG, SEZ6L, SEL1L3, CLDN4, NAALAD2, KCNN1, HEY1
